Paper: PMC7763666
Gene lists read by software from the paper's tables and supplementary files (Rummagene). Names were converted to human gene symbols, whatever the organism studied; row order is not kept.

Column: cells-09-02668.nxml--Primer
Genes (21): NANOG LIN28A TBP BMI1 MSI1 YWHAZ PROM1 MYF6 TANC1 ABCC1 ABCB1 MYMK ALDH1A1 POU5F1 SOX2 MYF5 MYOG KLF4 MYOD1 MYC ABCG2
